Paper: PMC1803772
Source: Rummagene, which extracts columns of genes from supplementary tables. Genes are given as human symbols even where the study used another organism, and not in the table's order.

Column: 1476-9255-4-4.nxml--Unnamed_2
Caption: within clusters by visual inspection and subsequent functional analysis of genes within clusters (Figures **3**)  Genes from which the mosaic in Figure 3B were derived. Genes from which correlation mosaics in Figure 3B were derived. Genes in this table show the greatest differences by DFA analysis comparing adult and cord blood monocytesCLDN10IL6RLMO6NMNATPRKCSHAIF1BMP5CLK1EEF1E1ELAVL2FKBP8GRPLOC51202MASAPIGQRGS16SRRM1SULT1A3TCOF1TUBG2ALDH8A1CHRDGNG5IAN4L1IL13RA2LOC51141SPAG6STC1FXYD6PROX1PTPRATOLLIPALX4ITGA10P2RY12C1orf1FSTL3HCF-2LOC136442LXNMGC17337MYCNMYL6SERPINA4SLC22A6SLC26A6VDAC1WDR8ZNF7ABLIMCERD4DBHGSTM1GTPBP1HFH1KRTHB2LHX2PRO1914PRSS21RBP3RPS24TRIM35CRYGCHMG1L10HSPC073JIKPPP1R12CRAD17ZNF335BTF3L2GOT1NDUFB7MFAP4ACTBCYC1
Genes (119): SCGB3A2 ATP5MF STK16 MRPL30 SMYD5 CCL4 ZBTB14 MECOM RPLP0 VSIG2 ERBB3 CAMK1 GTPBP2 ENOX2 SLC8A1 AKAP17A SLC12A2 PDS5B WNK1 MLXIP SLC1A5 ZKSCAN8 LPXN TARDBP MYL6 TSGA13 DCLRE1C ATXN7L3 FOXF1 RHBDD2 CACNA2D2 CHD9 WNT3 FBXL2 ZBTB43 RPL5 ROCK1 TSEN34 CRIP1 KIAA0825 DSPP RFC4 NFE2L3 TMOD1 PRR3 FBXO8 MTMR3 GBP1 RAB32 GNA11 GPC6 DNAJC28 GLT8D1 UBE2L6 PBX1 ARHGEF2 HCAR3 KIRREL1 FAR2 ACADSB IL5RA MAP3K4 CXXC4 BRD7 SUPV3L1 CSRNP3 CNTNAP2 CSDC2 SPTAN1 MASP1 TUBA4B PDCD6IP CPA3 MYBPC1 PITPNM1 SIRT1 VANGL2 DNAJB1 CA14 APOD NPAS3 HS6ST3 GRB10 COLEC10 CCL3 PIPOX GPRASP1 PRRT1 BICD1 HRH2 EID1 GALNT4 RELA POSTN NOTCH1 RAB6C PTPRA GOLGA7 FOXA2 RCAN2 AOAH PCDHB5 PRSS21 ZNF80 UBIAD1 SNX14 PCSK1 LCK WAC OPRK1 AGPAT5 ENTPD2 IL17B FERMT1 RNF2 KRTAP4-1 CDH9 AP3B1 SFXN5

Column: 1476-9255-4-4.nxml--Gene_symbol
Genes (102): STOM NHLH1 DNA2 KRAS MYBPH DAPK3 FCGR3B FAM120A SEPHS2 CSRP3 EXOC6 DOCK2 CEACAM6 SCRIB ITGA8 MYO18A CPN2 ELF1 OMG VAT1 LPIN1 GP1BB GTF2B IFNAR2 ZFHX3 KRT20 ZBTB14 MYH6 CP RUNX1 GUCA1A ORC1 GADD45A SEPTIN6 BEX3 SDC2 IL16 CHD3 MASP1 PPP2R3A EDC4 SERTAD2 ITPKC HNF1A IL1B PPP1R8 CA1 ESS2 ARHGEF3 ANGPT1 ACAP2 SLC38A1 LMNB2 SP2 GAL NRP2 DNTTIP1 INSRR FOXG1 ATP1A1 ZNF148 CXCL2 GUCA2A GRB10 TIRAP SLC35A2 UBC GCN1 AQP5 IGSF6 MAGEA10 RAB3GAP1 SPRY2 PDE5A ITK ADCY1 NUP98 PATZ1 BHMT2 FLG PLP1 UBXN4 TGFBR2 TRA PRKAR1B ZBTB32 PIK3R1 UPF1 RCOR1 HLCS METAP1 MS4A3 RASGRF1 NNT HLF ACOT9 STX6 PON3 GBX1 IHH GPRC5D APPBP2

Column: 1476-9255-4-4.nxml--Gene_Symbol
Genes (66): STC1 HCFC2 ALDH8A1 SERPINA4 ABLIM1 PRSS21 ELAVL2 GRP NDUFB7 SLC22A6 IL13RA2 DPF3 FXYD6 VDAC1 FOXQ1 CRYGC CYC1 PPP1R12C NMNAT1 P2RY12 RAD17 FSTL3 RGS16 PIGQ PROX1 ACTB RBP3 AIF1 PTPRA GSTM1 TRIM35 PRKCSH GNG5 DBH WRAP73 GTPBP1 LXN MYL6 ALX4 MYCN GOT1 LHX2 SPAG6 BMP5 FKBP8 EEF1E1 GIMAP5 CHRD IL6R MFAP4 ZNF7 ITGA10 TUBG2 ZNF770 TOLLIP ZNF335 TAOK3 RPS24 CLK1 KRT82 SRRM1 SULT1A3 SLC26A6 CLDN10 PRICKLE3 TCOF1
